Paper: PMC12693446
Gene lists read by software from the paper's tables and supplementary files (Rummagene). Names were converted to human gene symbols, whatever the organism studied; row order is not kept.

Column: nanomaterials-15-01806.nxml-Table_3-Symbol
Genes (12): SERPINF1, PDE4C, CFI, CA3, BPIFB1, SPP1, SERPINE2, SLC3A1, BPIFB2, FN1, LAMB3, DRP2
